Paper: PMC13749598
Source: Rummagene, which extracts columns of genes from supplementary tables. Genes are given as human symbols even where the study used another organism, and not in the table's order.

Column: v1.xml-TABLE_3-Sample_ID
Genes (6): EXOSC1, EXOSC10, EXOSC2, EXOSC6, EXOSC8, EXOSC9

Column: MVE-40-949-s001.docx-0-Sample_ID
Genes (7): EXOSC1, EXOSC10, EXOSC2, EXOSC6, EXOSC8, EXOSC9, SLC10A4
